Paper: PMC10724178
Gene lists read by software from the paper's tables and supplementary files (Rummagene). Names were converted to human gene symbols, whatever the organism studied; row order is not kept.

Column: 41467_2023_43732_MOESM4_ESM.xlsx-Dara_S1a-Supplementary_Data_S1_Differentially_expressed_genes_among_the_histological_class
Caption: change to facilitate cancer cell survival and growth (Fig. 6a, b, and Supplementary Data **S1**)  Supplementary Data S1-3
Genes (53): ANPEP, APOD, ARMC3, ATP12A, AZU1, BPIFB1, C11orf16, C6orf118, CACNA1D, CAPSL, CCL18, CD1A, CD207, CEACAM8, CFAP107, CFAP45, CFAP57, CIMIP1, CSF3R, DGKD, DOCK9, DRC1, DRC7, DUSP4, ELANE, FAM135A, GSTA1, HBB, HHLA2, HOATZ, INTS3, IRS2, MAB21L4, MS4A8, MUC21, MUC5AC, NAXD, OVCH1, PIGA, PITX1, PLEKHS1, POF1B, RAMP1, ROPN1L, S100A8, SGMS1, SLC35A1, SYTL2, TEKT1, TUBB, WDR38, ZNF165, ZNF483

Column: 41467_2023_43732_MOESM4_ESM.xlsx-Data_S1b-Supplementary_Data_S1_Differentially_expressed_genes_among_the_histological_class
Caption: change to facilitate cancer cell survival and growth (Fig. 6a, b, and Supplementary Data **S1**)  Supplementary Data S1-3
Genes (177): ADRA1A, ALG12, ANKRD18A, ARMC2, ARMC9, ATOH8, B3GNT6, BAD, BCKDHA, BET1L, BHMT, BMPER, BTBD2, C2, C6, C7orf57, CASP9, CASR, CCPG1, CD300LG, CENPS, CFAP251, CFAP45, CFAP53, CFAP54, CFAP73, CHAC1, CHIA, CHMP6, CIRSR, CLCNKB, CMKLR2, CNTFR, COXFA4L2, CPSF3, CRB3, CREB3L1, CRTAC1, CTXND1, CYP4Z1, DCBLD1, DMAC2, DMTN, DNAH7, DNAI7, DNAJC16, DONSON, DSP, DYNLT5, E2F6, EEA1, EEF1A2, EEF2, EFCAB10, EIF3G, EPHX2, ERN2, FAM117A, FASN, FDFT1, FEM1A, FHAD1, FKBP8, FLT4, FMR1, FN3K, FOXO4, FSD1L, GJB1, GLS, GNG7, GPANK1, GPR108, GPR68, GPRC5C, HLA-DRB5, ID1, IFT74, IHH, ITGB3BP, KBTBD11, KIAA0319, KLK5, KLK7, LDAH, LGALS4, LGSN, LRP3, MAK, MALL, MASP1, MBOAT2, MKNK2, MMP9, MNS1, MOK, MROH2A, MRPL49, MS4A14, MUC3A, MUC5B, MYBPHL, NHERF2, NOL10, NOP53, NR1H2, NUP210L, ODAD1, PAWR, PCDHAC2, PCSK9, PEBP4, PGAP4, PLA2G12B, PLEKHS1, PNPLA2, POLR2E, POU6F2, PPIL6, PQBP1, PRDX2, PSD2, R3HCC1, RAB11B, RAB1B, RABAC1, RPS5, RTN4RL1, SAMM50, SCGB3A1, SCUBE2, SFRP5, SIAH1, SLC1A7, SLC25A23, SLC35G1, SLC38A6, SLC43A1, SLC7A2, SMAD6, SMC6, SOX17, SOX18, SPDEF, SSC4D, STARD10, STK38, SYCE1, SYT1, SYTL5, TAF1B, TCF7L1, TFAP2B, TLE5, TMEM108, TMEM67, TNFAIP6, TNIP3, TOGARAM2, TPSB2, TPSD1, TSPYL5, TUBA4B, TXN2, TXNDC17, UBXN6, ULK4, UPF3B, VMP1, VPS51, XAB2, XPO7, YJU2, ZBTB16, ZFAT, ZMYND15, ZNF358

Column: 41467_2023_43732_MOESM4_ESM.xlsx-Data_S2-Unnamed_2
Caption: change to facilitate cancer cell survival and growth (Fig. 6a, b, and Supplementary Data **S1**)  Supplementary Data S1-3
Genes (159): A2M, ABCA3, ADIRF, AEBP1, AGER, AGPAT2, ALPL, APOC1, APOE, AQP3, AQP4, ATP2A3, C1QA, C1QB, C4BPA, C7, CAPS, CAV1, CCL18, CCL19, CCL21, CCN1, CCN3, CD177, CD22, CD24, CD68, CD79A, CDH1, CEACAM5, CEACAM6, CFAP144, CFAP157, CIMIP1, CLPTM1L, CLU, COL1A1, COL1A2, COL3A1, CORO1A, CR2, CRABP1, CRTAC1, CTSB, CTSD, CXCL13, CXCL2, CXCR4, DCN, DMBT1, EGFL7, ELF3, ENO1, EPAS1, FABP5, FASN, FBLN1, FDCSP, FGG, FN1, FOS, FOSB, FOXA2, GDF15, GPNMB, GPX2, GPX3, HBA2, HLA-DRA, HMGN3, HOPX, IFI30, IFI6, IGFBP6, IGFBP7, INMT, ITIH2, ITM2B, JCHAIN, JUN, KCNMA1, KRT7, LAMP3, LEPR, LPCAT1, LTB, LUM, LY6E, LYZ, MAL2, MALL, MARCO, MFAP4, MGP, MMP2, MRC1, MS4A1, MS4A15, MSLN, MT-ATP6, MT-CO1, MT-CO2, MT-CO3, MT-CYB, MT-ND1, MT-ND2, MT-ND3, MT-ND4, MT-ND5, MUC1, MUC21, MYL9, NAPSA, NCOA7, NDUFB9, NFKBIA, NR4A1, OGN, OLR1, PGC, PIGA, PIGR, POSTN, PTGDS, RETN, RND1, RPL17, RPL4, RPS25, SCGB1A1, SCGB3A1, SCGB3A2, SDC1, SERPINA1, SFTPA1, SFTPA2, SFTPB, SFTPC, SFTPD, SLC11A1, SLPI, SNTN, SPARC, SPINK1, SPINK5, SPTSSA, SUSD2, TAGLN, TIMP1, TIMP3, TM4SF1, TNC, TPPP3, TRIB1, VIM, VMP1, VWF, WFDC2, ZMYND10

Column: 41467_2023_43732_MOESM4_ESM.xlsx-Data_S3-Unnamed_1; 41467_2023_43732_MOESM4_ESM.xlsx-Data_S3-Unnamed_2
Caption: change to facilitate cancer cell survival and growth (Fig. 6a, b, and Supplementary Data **S1**)  Supplementary Data S1-3
Genes (302): ACE, ACE2, ACTA2, ADGRL4, AGT, AK1, AKR1C1, ALDH1A3, APOE, APOLD1, AQP9, ASCL1, ASCL2, ASPM, ATF4, ATF6, ATP6V1G3, AXL, BANK1, BIRC3, BMX, C16orf89, C1QC, CALB2, CALCA, CAV1, CCDC78, CCKAR, CCL13, CCL21, CCL22, CCL23, CCND1, CCNO, CCR7, CD163, CD19, CD1C, CD1E, CD274, CD300E, CD33, CD3E, CD4, CD40LG, CD44, CD48, CD68, CD74, CD80, CD86, CD8A, CDH1, CFP, CFTR, CHGA, CHGB, CLDN25, CLEC10A, CLEC12A, CLEC2D, CLEC4C, CLEC4E, COL11A1, COL1A1, COL21A1, CRELD2, CSPG4, CTLA4, CTNNB1, CTSK, CXCL13, CXCL14, CXCL5, CXCL9, CXCR5, CXCR6, CYP2F1, CYP3A5, CYTIP, DAPL1, DNAJB9, DUOX1, EGFR, ELN, ERBB2, EREG, ETV5, F2RL3, F3, FABP4, FAP, FCGR2B, FCMR, FDCSP, FGF18, FGFR4, FOS, FOXA1, FOXA2, FOXI1, FOXJ1, FOXP3, FOXS1, FRY, FRZB, FSCN1, FURIN, GATA2, GATA3, GDF10, GIMAP7, GJA5, GPR171, GPR34, GREM2, GSR, GZMA, GZMB, HEPACAM2, HLA-A, HLA-DPB1, HLA-DQB2, HMGA1, HNF4A, HOPX, HSD17B11, HYOU1, ICAM1, ICOS, IDO1, IGFBP3, IL1B, IL2RA, IL2RG, IL6, ISG20, ITGAE, ITGAM, ITGAX, ITGBL1, JUND, KCNK3, KDR, KIT, KLF5, KLK11, KRT14, KRT5, KRT8, KRT81, KRT86, LAG3, LAMC3, LAMP3, LAT, LCK, LGALS2, LGALS3BP, LGI4, LGR5, LGR6, LILRA1, LILRA5, LILRB2, LILRB4, LIMD2, LMOD1, LPO, LRRC70, LTBP2, LYVE1, MALL, MARCO, MEDAG, MET, MKI67, MLLT11, MMP11, MMP7, MMP9, MMRN1, MPEG1, MS4A4A, MSR1, MUC5AC, MUC5B, MYOM2, MZB1, NAPSA, NCAM1, NDRG2, NECTIN2, NFKB1, NKX2-1, NTN4, NTRK2, NTS, OAS2, ODAM, OLR1, PAMR1, PCOLCE2, PDCD1, PDGFRA, PDPN, PECAM1, PF4, PI16, PI3, PIK3IP1, PIM2, PLA1A, PLA2G2D, PLA2G7, PLN, PLVAP, POSTN, POU2AF1, PRB1, PRDX4, PRF1, PRG4, PROX1, PRX, PTCRA, PTP4A1, PTPRC, PVR, RERGL, REST, RETN, RGS13, RGS4, RGS5, RHOA, RND1, RORC, RPS4Y1, S100A1, SCARA3, SCGB1A1, SCGB3A1, SCGB3A2, SDC4, SELENBP1, SELL, SELP, SFTPB, SFTPC, SFTPD, SLC12A2, SLC14A1, SLC18A2, SLC2A1, SMAD4, SMAD6, SOX17, SOX2, SOX4, SOX9, SPARC, SPDEF, SPIB, SPP1, SYNPO2, TBX21, TCL1A, TGFB1, THY1, TIGIT, TM4SF18, TMEM45A, TMPRSS2, TNC, TNF, TNFRSF13B, TNFRSF17, TNNT2, TP53, TP63, TP73, TRAT1, TREM1, TREM2, TRH, TSTD1, TUBB1, UBE2C, UPK1B, VAMP8, VEGFA, VIM, VMO1, VPREB3, WEE1, WNT2, WSB1, WT1, XBP1, YAP1, ZEB1
